Paper: PMC12652654
Source: Rummagene, which extracts columns of genes from supplementary tables. Genes are given as human symbols even where the study used another organism, and not in the table's order.

Column: ijms-26-11079.nxml-Table_2-Gene
Genes (7): MT-ND1, MT-ND2, MT-ND3, MT-ND4, MT-ND4L, MT-ND5, MT-ND6
